Gene lists read by software from the paper's tables and supplementary files (Rummagene). Names were converted to human gene symbols, whatever the organism studied; row order is not kept.

Genes (1418): GUSB, DPY19L2, KIF7, AKR1C2, ADGRG1, SMARCAL1, BEST1, DARS2, SLC67A1, NPHP3, STAMBP, TMEM216, EIF2B4, POLR3A, MFSD8, SLC34A1, POMC, ETFB, LHX3, CBS, PMM2, CA12, CATSPER1, CHAT, FH, SC5D, GATM, OCA2, PHYH, MPL, SERPINF2, SMN2, KAT6B, NAGLU, ZFYVE26, PROS1, SPTA1, IGF1, CTSC, DOCK8, STAR, IMPG2, CTSD, KARS1, HSPD1, DHTKD1, GCLC, CYP2A6, IYD, B3GLCT, GPD1, CARD9, BPNT2, KCNJ13, SLC10A2, ALPL, DLL3, CEP290, C6, NHP2, TMIE, KHDC3L, SPINT2, MOCS1, KIF1C, FLNB, RPE65, FXN, LRP5, ABCB11, DOCK6, MFN2, SLC25A15, GNMT, GLE1, TMEM138, SIL1, PNPO, WNT10B, AGL, FKTN, PLA2G5, CCDC40, BLM, TCIRG1, NT5E, PRPH, ING1, NME8, RIPK4, SP7, KCNJ10, CD59, TUFM, TYR, VWF, TBXAS1, FKRP, GPC6, LAMC2, CD19, NRXN1, SUOX, AP5Z1, CIB2, SLC45A2, FOXF1, PJVK, ERCC5, BSCL2, CFI, PDE6H, ACY1, CDK5RAP2, TRIOBP, XPNPEP3, FANCD2, HEPACAM, HYDIN, RNF216, CRYBB3, KNL1, ITGB3, CATSPER2, LMBRD1, IFT122, GHR, B4GALT1, HMGCL, FASLG, SLC6A20, SECISBP2, TMC1, SLC25A20, CHRNE, BBS4, BCKDHB, CHRNB1, DDB2, MYO15A, RNASET2, SRD5A2, TBX15, USB1, ANO6, SPINK1, DDR2, MAN1B1, UGT1A1, MTR, PRDM5, EMG1, TTPA, PCNT, GPR179, CPS1, LPAR6, CD81, LTBP3, LCAT, KLHL3, GNPTAB, CCDC39, PRG4, PLCD1, KCNJ1, ABAT, SETX, NEFL, WNT4, NDUFS8, SDHAF1, TNNI3, NDUFAF2, KRAS, DTNBP1, EXT1, CD8A, MMADHC, PDP1, PDE6C, DNAL1, SGCD, CYP7B1, LCA5, PKLR, PGAP2, ACP5, TUBA8, NDUFA12, SAR1B, KCNV2, EDAR, KNG1, ABCA12, DYM, POLR3B, FTCD, ABCC6, CYP19A1, CLDN16, CHKB, TMPRSS15, CHRM3, MKS1, NPHP1, MAP3K8, COL6A2, HESX1, ACE, WNT3, CLEC7A, CACNA2D4, FUCA1, ABCB4, SLC19A3, C1QC, MEOX1, ASPNAT, CRB1, VDR, MCCC2, AGT, FOXE3, EPG5, ESCO2, KLKB1, ATP6V0A2, SLC19A2, DCXR, NUP62, MASP1, GP1BA, NT5C3A, SACS, TSHB, RNASEH2C, TRMU, BMPER, TYK2, IFNGR1, C7, PHKG2, TK2, EPCAM, GAMT, SLC25A22, RBM28, SLC5A2, POMT2, TNFRSF11A, LAMB2, CTSA, KCNJ11, NCF2, PLEC, KERA, NDUFAF1, DSC3, MAT1A, SLC5A1, PAX3, COL1A2, MTTP, DUOX2, B9D2, FBP1, RPGRIP1, SLC33A1, SEC23A, IER3IP1, PSPH, ADGRV1, C19orf12, PROP1, TF, PPP2R1B, IL2RA, IFT140, TMEM126A, PLOD2, SLC26A4, LZTFL1, GNPTG, CLCN7, HOGA1, NEU1, ETFDH, CFL2, COX14, YARS2, NDUFAF5, ST14, GPHN, DBT, CSTA, CCDC8, ADK, CHST6, RBM8A, SNIP1, PHGDH, CPN1, PEX5, LMBR1, UBR1, HGSNAT, CLCN1, CYB5R3, POMT1, BBS9, FMO3, PRSS1, TTC21B, GIPC3, FOXRED1, PROKR2, ABCA3, PEX7, EIF2AK4, DLAT, FERMT3, MLYCD, SLCO1B1, SLC12A6, IRF1, SCN5A, COL17A1, COQ2, WRN, POMP, BUB1B, CYP11B1, EPB42, HPS4, CD36, GNS, CNNM4, ITGB4, DHFR, FA2H, COX15, SLC4A11, ABCA1, PNPLA2, VPS13A, AK1, NDUFS7, RECQL4, CYP27A1, SPINK5, LRAT, ABCA4, WDR62, HGD, OBSL1, AP3B1, LIAS, GRHPR, DPYD, MRPL3, ADAMTSL2, MMAB, GTF2H5, XYLT1, COG8, LPIN1, XDH, ARFGEF2, QDPR, FBXO7, GDF5, ERCC6, ADAMTSL4, SLC35A1, GJA1, IGLL1, GOSR2, ASPM, MCOLN1, SIX6, DNAAF2, ESR1, SPG21, FANCI, LRPPRC, MLH1, CPT2, IGF1R, CSF2RB, DIS3L2, ABHD12, ARL6, ARG1, AGA, PRKAR1A, ARSB, LIPN, GJC2, C3, CLDN19, LINS1, WDPCP, COLQ, AMT, CRBN, SI, TMEM237, MSH2, NR2E3, ATIC, FGFR2, CILK1, AP4M1, TNNT1, EPM2A, SUCLA2, MYO5A, AIPL1, IL10RB, PRX, IDUA, SFTPB, PTPRO, FGF3, SLC30A10, RDX, NPC1, CRYBB1, NDUFS4, SLC4A4, TERT, BBS1, CEP57, TACSTD2, SLC2A1, SERPINB6, NFU1, MVK, ETFA, CA8, FECH, PDZD7, HADHB, APTX, DDC, OPA3, CD3G, VSX2, DUOXA2, VPS33B, DOLK, WDR81, ERCC4, ZNF513, ALMS1, ASPA, ATP7B, SOD1, SCO2, TSEN54, CYP27B1, NBEAL2, NDUFS6, NDUFB3, GPSM2, CD40, ABCC8, STXBP2, MYO6, SEC23B, BCAM, MMP20, CNGB1, TPP1, SRD5A3, BLNK, PROC, PNPLA6, CYP2R1, TUBGCP6, TRPM6, FGD4, MEFV, ALOXE3, FIG4, MRPS16, ANO5, CHRNG, RAPSN, ALG1, POLR1C, GBA2, SERPINF1, DHH, PAX7, HPD, GP9, JUP, GGCX, DPM3, OCLN, STRADA, RFX5, CPT1A, JAM3, COX4I2, BIN1, FLVCR2, LARGE1, NPHP4, B4GALT7, NDUFAF3, TCAP, BTD, TNXB, ALDH4A1, SLC25A12, CEBPE, SLC5A5, THOC6, CDC6, CD46, ORC6, PIGV, FGB, GJB3, ALDH5A1, CEP41, KRT85, PTPRC, SOX18, FAH, RAD50, AP4E1, GFM1, ITK, IL12RB1, LAMTOR2, TPMT, TGM1, POLH, PKHD1, CLN3, ALS2, CTH, ROBO3, CLDN1, C8B, ESRRB, TTC8, GORAB, APRT, ACADVL, PUS1, TNFRSF13C, SCNN1B, MLC1, TRIM32, MS4A1, SLC4A1, LDHA, B3GAT3, NIPAL4, CRLF1, CHRND, VKORC1, ADCY1, CHST3, CAV1, IFT80, ERLIN2, COLEC11, C8A, SLC25A1, RHAG, TDP1, PDHB, TREX1, PIGM, RETREG1, PLA2G6, AQP2, DDOST, SLC25A19, SLC52A3, ISCU, GPI, GHRHR, IL10RA, KHK, DOK7, ALDOA, G6PC3, VHL, MRE11, MED17, HPGD, ALG3, GDF1, COL1A1, PDHX, ELOVL4, ITCH, GALT, FOXN1, TPM3, APOE, NEK1, LOXHD1, HOXA2, NSUN2, GFPT1, ACADS, STRC, DHODH, NR5A1, FKBP10, PCYT1A, CTDP1, CYP26B1, EGFR, DAG1, HMOX1, TBX19, CANT1, IHH, TYMP, GNPAT, MPLKIP, SLC22A12, SGCA, NDUFA11, GDAP1, SOBP, SLC2A10, CC2D1A, COL6A3, RARS2, LTBP4, ZAP70, IGHMBP2, ALG11, P2RY12, CLRN1, LIPH, NMNAT1, RFX6, INSR, AAAS, DPM1, SLC11A2, SMN1, GRXCR1, NAGA, ARSA, RHO, AMH, FCN3, HSPG2, SLC25A38, GALNS, GRIK2, SLC12A3, ADSL, NAGS, LAMC3, ROGDI, SEMA4A, GCSH, MATN3, RAB3GAP1, TECR, SDHA, C1QB, CDHR1, LMNA, SLC7A9, SLC34A3, DHCR24, SUMF1, BOLA3, HYCC1, LMAN1, STIL, DMGDH, ALDOB, TDRD7, FAM161A, TAT, EDNRB, GAD1, SLC24A1, RSPH4A, DNMT3B, CYP2D6, F10, CDAN1, MARVELD2, NTRK1, COL11A1, AP1S1, COL18A1, P3H2, NOP10, HJV, NUBPL, CDSN, SLC26A2, MCM6, ATP2B2, STAT1, SURF1, PROM1, FTO, TSPYL1, SLITRK6, ITGA7, PRKAG2, TNFSF11, OTOA, NDUFS1, RELN, PDE6A, STIM1, ENPP1, AUH, NDUFV2, LYST, IRAK4, LRP2, TUSC3, GM2A, PSMC3IP, DGUOK, MRAP, ACO2, FYCO1, DDHD1, SLC6A3, MYO1E, PEX16, MMP9, IFNGR2, GH1, EIF2B1, DNAAF1, PET100, CNTN1, SPATA7, SDCCAG8, TMPRSS6, PHOX2A, KIF1A, RIN2, PXDN, CCDC28B, MCEE, TAP2, NPC2, GNAT2, FSHB, TMCO1, NDUFAF6, WFS1, BRCA2, MARS2, PC, PGAM2, OSTM1, SUCLG1, MANBA, ORC4, CD96, SLC36A2, RPGRIP1L, HTRA1, AIMP1, C4A, ATP6V1B1, COG5, TRIM37, PHKB, DSP, DNAAF3, TBCE, UPB1, CPA6, LRTOMT, OPLAH, CYP4V2, NDUFB9, H6PD, TSEN34, NCF1, HADHA, ATCAY, ATP6V0A4, SMOC2, GLUL, CAV3, CYP2C19, SPART, GALE, ELANE, TTC7A, DNAI1, HYLS1, ITGB2, AICDA, ASS1, ACADSB, ELP1, CCN6, SCARF2, FOXI1, FANCC, F11, PCBD1, ITGA6, HK1, SARS2, TPO, TH, PLOD1, ADAMTS17, TMEM231, UNC93B1, EPX, CYP21A2, CCT5, BLOC1S6, BMPR1B, USH1C, ZBTB24, HPS1, SLC26A5, BLVRA, WNK1, TULP1, EGR2, SLC25A13, RFT1, RDH12, POLG, BBS7, NPHS2, GRK1, MMP2, CC2D2A, WDR19, PCCB, PRKN, SUGCT, PRKRA, NDE1, CFC1, DCLRE1C, RSPH9, HIBCH, SCNN1A, MCPH1, FKBP14, STRA6, ZMPSTE24, PFKM, EIF2B3, RNASEH2A, PEX1, CD79B, RSPO4, NDUFA10, ASPH, PSAP, BBS2, SLC38A8, MRPS22, SLC25A3, GJB6, ACSF3, MCM4, TWIST2, SCNN1G, IFT43, BMP2, CAPN3, SGCG, SEPSECS, TACO1, SLC37A4, PIGL, GLIS3, CDH23, ANTXR2, CTNS, SGSH, BCKDHA, NEB, DHCR7, ACAD9, MAK, TSFM, DNAH5, ALX1, SMPD1, PMP22, FOLR1, EDARADD, PRSS56, CHUK, TYROBP, APOC2, LAMA3, EVC2, F2, F7, SLC17A5, ANTXR1, CFD, ABHD5, CLPP, HMX1, PDX1, TREM2, AK2, HPSE2, CPAP, MPV17, MSRB3, PSAT1, FREM2, FAM20C, HFE, DSG4, CFH, POR, GFER, KLHDC8B, HADH, GP1BB, NCF4, GJB2, EPHX1, CCDC88C, PNP, HBB, KCNE1, GLRA1, IGFBP7, RLBP1, MC1R, F13B, CFHR1, NDUFS3, ALG6, HSD17B3, ALAD, NKX2-6, SLURP1, MTRR, TFR2, JAK3, ICOS, BRAT1, MPO, PLG, DCHS1, PNKP, AQP7, ATM, PTPRQ, NDUFV1, USH2A, FREM1, DCAF17, CLN8, WNT7A, FZD6, MLPH, CABP4, EIF4A3, COL11A2, MCFD2, CEP152, HSD11B2, TBX21, PINK1, WRAP53, ALDH3A2, IL17RA, PAPSS2, SKIC3, PLCB1, TCTN2, TRIP11, DNAI2, SLC39A4, MYO3A, RAG2, VIPAS39, LFNG, PALB2, ATP8B1, MPI, ANO10, SARDH, CISD2, INPP5E, GLDC, WDR72, CRADD, PTH1R, AIRE, GALK1, P3H1, SLC34A2, GYS1, GLB1, IVD, C5, GALC, CIITA, EYS, POU1F1, RAX, WNT10A, ATP13A2, ADAMTS10, TAP1, MYO7A, DNAJC19, FRAS1, CNGB3, CHRNA1, GLIS2, GCH1, PIP5K1C, SMOC1, SKIC2, PCARE, DYNC2H1, COG4, PTPN14, DNAH11, BANF1, ACAD8, CDT1, SCN4A, PRICKLE1, OXCT1, AKR1D1, PDE6B, WASHC5, B2M, CP, RPIA, MTMR2, GBA1, TNFRSF11B, SP110, PAH, COL4A4, MESP2, IQCB1, C2, CNGA3, CYP24A1, DPAGT1, NDUFS2, EIF2AK3, SLCO1B3, SLC22A5, PYGL, DDX11, UNC13D, MPZ, LHCGR, ACAT1, CLCNKB, NLRP7, ATPAF2, LIG4, SCARB2, ERCC2, NPHS1, NDUFA9, GJB4, HEXA, SAMD9, GYG1, NGF, ZNF592, AMN, WDR35, CHST14, MMP1, LPL, SLC46A1, RAB3GAP2, AURKC, LDLRAP1, ROR2, ESPN, AFG3L2, COX10, SOST, LTC4S, CTC1, ABCC2, DPYS, ADA, D2HGDH, SLC6A19, LHFPL5, CFAP418, NEK8, IFT27, MFRP, STAC3, MOCS2, MMUT, MUTYH, MTPAP, ENAM, C1QA, ST3GAL5, NT5C2, MSH6, SLC35D1, ETHE1, SH3TC2, AMACR, MTRFR, INVS, ANGPTL3, SAG, LAMB3, ERCC1, COQ8A, SYT14, SNAP29, USH1G, F13A1, TAPBP, ARL13B, RAB23, FADD, SERPINH1, BAAT, SLC7A7, ECM1, OTOF, CSTB, GNE, PEX6, CLN6, PMS2, GLRX5, GYS2, RAB27A, TNFRSF13B, PEPD, CAVIN1, NBN, COG1, GBE1, MGP, IRX5, UTP4, UNG, MAN2B1, CLN5, SLC3A1, TJP2, EIF2B2, ORAI1, SBDS, ERCC8, B3GALT6, CD247, POMGNT1, TPK1, CYB5A, ACOX1, KRT14, RET, HYAL1, PLEKHG5, MC2R, PRRX1, CYP17A1, BFSP1, HGF, RFXANK, TRAPPC9, LRP4, RFXAP, C12orf57, GAA, UROC1, ZBTB16, PYCR1, COA5, FLVCR1, PAX6, PEX12, TYRP1, DHDDS, GUCY2C, AGK, SBF2, GNRHR, MMAA, ASL, ATR, HAMP, NKX3-2, CRTAP, COL4A3, ABCG8, CTSK, EIF2B5, AHI1, REN, TALDO1, AARS2, SPG7, HES7, NDUFA2, RAD51C, WHRN, CASP8, ERBB3, FAM20A, PCDH15, TSEN2, DNASE1L3, GSS, ADAMTS2, CCBE1, AGXT, SLC35C1, TGFB1, LTBP2, GRM6, BSND, SERPINA6, INPPL1, PARK7, DES, SERPINE1, ALOX12B, COL7A1, LIPA, MED23, SLC2A2, PANK2, NHLRC1, DSC2, IL11RA, ITGA8, FASTKD2, FOXE1, CYP1B1, LBR, TECTA, DMP1, LCT, ILDR1, HR, LMF1, TCN2, IL12B, HSD3B7, RRM2B, MTHFR, VRK1, IL7R, BCS1L, IDH3B, SERPINC1, SIGMAR1, CDH3, CLDN14, CD151, MKKS, BBS5, TCTN3, L2HGDH, MOGS, ALDH7A1, KIFBP, PYGM, CD320, SLC39A13, CHSY1, PLEKHM1, SERPINA1, IL1RN, LAMA2, NDUFAF4, CAT, CA2, RNF168, PPIB, GP6, NPR2, OAT, SGCB, CASQ2, ZNF469, VPS13B, XPC, MYL3, PLCE1, HLCS, COX20, CRYAB, MGAT2, DYSF, AASS, SPG11, FERMT1, SLC26A3, GAN, EDN3, SLC24A5, F5, NEUROG3, EVC, ERCC3, GRIP1, COL6A1, ALDH18A1, MUSK, CUL7, GSC, COX6B1, RBBP8, MMACHC, TGM5, GLYCTK, UMPS, MERTK, SPR, AHCY, BBS10, ADAMTS13, SNAI2, RAG1, ABCG5, PTS, FGA, GCDH, AMHR2, KCNQ1, ITGA2B, MYO5B, SLC29A3, ADAM17, TMEM67, PSMB8, SCN9A, BBS12, ACAN, DDX59, CNGA1, CPLANE1, PRODH, VLDLR, BPGM, CD79A, TNFRSF10B, CLCF1, ACADM, NDRG1, HLA-DQB1, MED25, CUBN, AGTR1, PLOD3, LIFR, ADAM9, KLK4, WIPF1, STX11, F12, PRCD, SELENON, ENO3, HSD17B4, SLC12A1, PRSS12, PRF1, UROS, PPT1, CERKL, AGPS, ASAH1, AGPAT2, RAB18, CFTR, SLC24A4, CYBA, HAX1, DLX5, ATP2A1, PCCA, COL9A1, KCTD7, PDE6G, CRX, ORC1, CFHR3, TG, SAMHD1, DBH, TCTN1
Column: 13073_2015_171_MOESM5_ESM.xls-Sheet1-Gene

Genes (1490): CLDN16, PGR, VLDLR, MCOLN1, CUL7, CYP27B1, PYGL, HFE, CHKB, ABCC6, ILDR1, RELN, SGCB, AP1S1, PRG4, SLC52A3, MMAA, TP53, DNAAF2, VSX2, CPA6, PLOD2, BPNT2, NEUROG3, RNASEH2C, TACO1, LHFPL5, CNTN1, FLVCR2, HSF4, RRM2B, JAM3, HEPACAM, TRAPPC9, DMGDH, DDR2, PRCD, MUTYH, DOK7, GCDH, CCN6, FAH, RNF168, NDUFV1, FLVCR1, HSPD1, SLC5A5, SLC26A5, MRPL3, FASLG, DLL3, PHKB, ST3GAL5, AGK, ITGA6, ACP2, DCTN1, QDPR, ADAMTS10, TTPA, SARDH, FERMT3, PGAM2, GJB6, DTNBP1, NDUFS7, GAD1, ACOX1, CTH, PDX1, ERBB3, CDH23, LCA5, PTGER2, PSMB8, ADA, CERKL, LTBP3, SLCO1B1, IL17RA, ATIC, EDNRB, PLCD1, ZMPSTE24, CC2D1A, ETHE1, HBB, ATP2A1, SLC2A1, RPGRIP1, GATM, DAG1, GLDC, FREM1, DNASE1L3, GTF2H5, HK1, ZFYVE26, SLC30A10, BTD, PGAP2, DPYS, NKX2-6, PTH1R, ENO3, BANF1, ALDH18A1, CAV3, SMARCAL1, FADD, DNAAF3, SMOC1, CFHR3, PRX, JUP, RAD51C, DPM3, IDH3B, XYLT1, BBS9, PDE6A, GRIP1, COL11A2, IGHMBP2, TNFRSF11A, SCO2, DNAH5, CSTB, RIN2, ARG1, CHRNG, PALB2, RET, ALOX12B, MMP9, SLC26A4, GJB4, APOC2, MAT1A, PTPN14, EXT1, ALS2, CYP19A1, SCN4A, DHDDS, SERPINF2, B3GAT3, PDE6C, GALK1, MYO6, ALX1, PTPRQ, CHRND, ACAD8, HYLS1, MPO, RNASEH2A, HLA-DQA1, PDP1, TBX19, FKRP, TYR, CYB5R3, FKBP10, HGSNAT, CFL2, GLIS2, CD96, SRD5A3, C3, BPGM, LYST, CATSPER1, CDC6, SPG7, PEPD, LAMA2, FZD6, PLEC, IL7R, B4GALT1, USB1, NDUFA10, BAAT, NDUFB9, AHI1, SMPD1, CDHR1, WRAP53, CEP152, CTDP1, MED25, WT1, CYP1B1, CD8A, GM2A, B4GALT7, TNFRSF10B, NDUFAF4, ADCY1, ASPM, LAMB3, MLC1, GLB1, MMAB, NT5C2, STRA6, NDUFAF6, CYBA, KNG1, PCBD1, GSC, CCDC28B, LAMTOR2, KCNJ11, SOST, MMACHC, ABCG8, GALNS, BBS4, EPCAM, POMT1, ABCA12, FCN3, SLC2A2, DNAL1, TRIP11, RPE65, ABCA1, ITGA8, KCNJ1, SETX, SLC22A12, TMPRSS6, RAPSN, MRPS22, ADAMTS13, EPB42, GFER, SERPINE1, RFXAP, NTRK1, P3H1, SLC26A3, PRPH, POMT2, ORC6, SPATA7, WNT3, BSND, SLC25A12, WIPF1, SIGMAR1, SBF2, DCAF17, IDUA, NDUFAF3, ADAMTS17, OTOF, RAB27A, NDUFS3, MTRR, FGFR2, F5, CNGB3, SEPSECS, XPC, FKBP14, SLITRK6, SYCP3, HAMP, ACAD9, BMP2, DDOST, PEX16, ST14, ACADSB, LAMC2, COX10, RIPK4, CCT5, EDN3, SNAI2, SAMHD1, GNPTG, SLC25A19, HESX1, LPL, NCF2, NCF1, VKORC1, GHR, CFTR, CRB1, UPB1, MC1R, MLH1, LARGE1, ITCH, BICC1, DSG4, COG5, WASHC5, SPINK5, NRXN1, TREX1, GJB3, F2, SGCG, GALE, SERPINC1, ALOXE3, RAX, OCLN, NDUFA2, PPT1, SARS2, SDHA, EFTUD2, ORAI1, MCFD2, WHRN, ADSL, SP7, BSCL2, GH1, CPT2, TCIRG1, CCDC88C, LAMB2, STRC, G6PC3, GORAB, F7, DLX5, SP110, AIRE, GBA2, SCNN1G, DLEC1, GALC, FREM2, COL2A1, PRKRA, NAGLU, EIF2B1, NEFL, NDUFS8, TLR2, GJC2, OPLAH, DHCR24, KIF1A, CEP290, GPHN, MTPAP, CHUK, CYP2A6, CYP4V2, PUS1, TCN2, SLC29A3, ASPNAT, POMGNT1, SLC7A7, GRM6, TRMU, HSPG2, DCLRE1C, ETFB, COG8, EGF, BEST1, POMC, LZTFL1, MEOX1, KIFBP, ALDOB, SLC6A20, SAMD9, NUP62, HOGA1, PRRX1, ATP2B2, IRX5, AKR1C4, MCCC2, RAB23, ERCC5, TNFRSF13B, LRP2, D2HGDH, TPO, ATCAY, CDSN, PROC, SLC25A3, SLC25A1, C19orf12, SLC25A22, TJP2, AGPS, GOSR2, MYL3, CPN1, BCKDHA, BBS10, TSPYL1, ATP8B1, NPHP1, COA5, MANBA, COQ2, PDHB, ALDH7A1, LRAT, PPIB, CD59, TRPV4, ACTB, ORC4, LCAT, COL1A2, PDZD7, NKX3-2, RAD50, AIMP1, TSHB, CHRNE, MYO5A, CTSC, HSD17B3, SLC34A1, LOXHD1, MRAP, MC2R, B3GALT6, SLC24A5, AHCY, PCK2, TYK2, TBX1, HADHA, GAN, TMEM231, SRD5A2, SLC11A2, COL17A1, TBX21, NR5A1, GLRX5, TBCE, CNNM4, SERPINF1, AP5Z1, EVC, GFM1, CD36, ACE, AAAS, SUGCT, RDH12, ACADS, ACSF3, CEP41, AUH, CD40, CFHR1, SMN2, CHST3, DDX11, MAP3K8, PLOD3, TMCO1, VPS33B, ABCB11, NGF, GFI1B, DHH, SBDS, PLOD1, MPZ, UNC93B1, HMGCL, ZNF592, SECISBP2, ENAM, MFN2, DOLK, SLC12A1, FA2H, TMEM67, TTC21B, DPM1, OBSL1, FMO3, APOE, GNMT, SGCA, CLN8, IL11RA, NDUFS1, PDE6H, ALG1, SOD1, RAB3GAP1, RYR1, PSAP, MYH3, SLC25A13, SCNN1B, MGP, HJV, MLYCD, CLRN1, DDB2, SLURP1, ASPH, LTBP4, SOBP, EDAR, IL2RA, WNK1, SURF1, AGT, SPG21, DUOX2, B3GLCT, TWIST2, OGDH, BLOC1S6, ZBTB16, SPINK1, CFD, IL10RA, SI, CYP24A1, MTHFR, CYP26B1, CLCF1, CCDC40, GLIS3, BRAT1, NBEAL2, CANT1, C8B, SUOX, UGT1A1, CD320, SCNN1A, CR2, CASP8, MYO5B, ETFA, SH3TC2, CHSY1, IFT43, PYGM, SIL1, USH1G, SLC4A1, MOCS1, SLCO1B3, ERCC8, COL18A1, NPR2, DHODH, GPD1, PLCE1, ATP6V1B1, WDR72, FTCD, LAMC3, NDUFS4, CHST14, RSPH9, CLCN7, EMG1, SLC2A10, CDT1, COG1, LDLRAP1, PYCR1, IL12RB1, COL9A1, C12orf57, KHDC3L, IYD, MCM6, GNPAT, DNAI1, POR, BBS12, THOC6, GPSM2, GJA1, CCDC39, AK1, WNT10A, RFX5, EIF2AK3, CHRNB1, COL7A1, ADGRG1, CA12, PROS1, DLAT, PAH, STAT1, TTC8, FOXO1, REN, HR, TYROBP, VRK1, SLC33A1, NEB, PSAT1, CD19, CD247, SLC19A2, WDR62, ALDH4A1, LIG4, MED23, MFRP, MKKS, TSEN2, PANK2, BMS1, CCBE1, PIK3CA, NDUFV2, SUMF1, CHAT, SOX18, CTSK, MYH2, PRSS12, PTPRO, MOCS2, DOCK6, DES, EPG5, GP1BA, CLN6, PCCB, ROGDI, ERBB2, TCTN1, HPD, IQCB1, PAX2, SLC67A1, FOXRED1, SLC46A1, TUFM, MRE11, ITK, SLC24A4, ITGA7, XPNPEP3, HSD17B4, BMPR1B, SLC12A6, CYP7B1, POLG, HLA-DQB1, GSS, PCK1, ABCB4, CFI, DNMT3B, EDARADD, ARL6, GBE1, TMIE, PRSS56, SLC34A2, MAN2B1, PARK7, OSTM1, B9D1, MFSD8, TALDO1, GRIK2, HES7, EIF2AK4, TNFRSF11B, SMOC2, POMP, ABCC8, RSPH4A, TREM2, STAC3, HMX1, TBX15, ERCC4, AMN, ELP1, PEX6, CLCN1, HIBCH, FRAS1, SPINT2, DDHD1, ENPP1, PPP2R1B, TMEM138, TRIOBP, TNXB, ESPN, GCSH, SLC5A1, C4A, ALDH5A1, PCNT, RHO, DMP1, ETFDH, WDR19, OXCT1, SLC30A2, FTO, ADAM9, CP, UTP4, BIN1, CIITA, PEX12, DSC3, FLNB, PNP, SGSH, GCLC, WDR81, NSUN2, ACADVL, CDH3, HAX1, CD46, MS4A1, ATOH7, KCTD7, DDX59, LRP5, DNAAF1, ABCC2, GP6, SNIP1, FOXF1, CNGA1, AKT2, BBS1, GUSB, AP4M1, PDE6B, FYCO1, PRF1, CLDN19, F12, ATR, CTSD, APCDD1, GPI, TPK1, SLC6A19, CEP57, XYLT2, NDRG1, LMBRD1, SLC35D1, PFKM, STIL, SLC35A1, PLEKHM1, CLEC7A, SERPINB6, SERPINA6, HLCS, GLE1, PINK1, LMNA, MCM4, TSFM, AMH, CCND1, NDUFA11, PMP22, RARS2, ROBO3, AURKC, FAM161A, PAX7, PXDN, RFT1, PRSS1, TECTA, UNC13D, NDUFA12, UMPS, AQP2, FH, PHGDH, CNGA3, HAL, SLC34A3, SLC19A3, SLC12A3, CA2, ZAP70, FAM20A, AMACR, F10, MPI, AGTR1, ZNF469, UNG, CLDN1, ROR2, PITX2, SLC35C1, FBP1, DBT, STRADA, LMAN1, ADAMTSL4, FGF3, PEX7, LTC4S, RPGRIP1L, RASSF1, LBR, LFNG, ADGRV1, CSTA, MPL, CYP11B1, F11, FXN, CPAP, GAMT, COL6A2, NT5C3A, TCTN3, C6, PKLR, CACNA2D4, BBS2, IFT122, PNKP, LIPC, PAX6, ASPA, P2RY12, MESP2, GUCY2C, WNT10B, AGL, STXBP2, COL11A1, PMS2, SLC25A15, LIFR, KRT5, ERCC6, IRF1, PNLIP, SLC5A2, INVS, SLC17A5, MATN3, SPART, TCTN2, BFSP1, IVD, CHRM3, TNNT1, KCNJ10, SCARF2, GDF1, DHCR7, CYP21A2, STAMBP, HPGD, HMOX1, TPM3, PROM1, KCNQ2, SAG, LRTOMT, CPT1A, FOXN1, CATSPER2, HSD11B2, CYP2D6, LMBR1, TSEN54, CSF2RB, MRPS16, MSH2, SPTA1, GRK1, GAA, CTC1, ADAM17, ABCG5, NFU1, SERPINA1, APRT, MPLKIP, CLPP, CAV1, ALMS1, NHP2, SLC39A13, IL1RN, CEBPE, ANTXR1, EIF2B2, TFR2, FRZB, STX11, DGUOK, KLHDC8B, RBM28, CYP27A1, KNL1, TGM5, VWF, USH1C, TGFB1, SELENON, PLA2G5, GYS2, MSRB3, GFPT1, BRCA2, TMEM216, SLC6A3, SACS, FASTKD2, ARSB, OPA3, CIB2, GP9, ACO2, PMM2, TAP2, FOXE3, FGA, KLKB1, TDRD7, PTS, TNFSF11, RECQL4, MASP1, TCAP, PRDM5, MAK, ESRRB, IHH, PHYH, GRHPR, EVC2, TSEN34, GNPTAB, FOXI1, MUSK, CNGB1, SLC38A8, NDUFAF2, LRP4, KHK, ERLIN2, TPMT, GPC6, CLN5, FGD4, MAN1B1, C1R, SLC39A4, VDR, GYG1, C8A, EPM2A, KARS1, IL12B, F13B, LPIN1, ERCC1, RNF216, KRAS, MCEE, IL10RB, IGF1, SEC23B, EPHX1, KCNQ1, PRKN, EGFR, CLDN14, SLC10A2, NLRP7, TIRAP, TG, FANCI, MMUT, PKHD1, DBH, NPHS2, TTC7A, CD79B, WDR35, SLC24A1, NEK1, KLK4, VPS13A, RAB18, RLBP1, HTRA1, TF, GPR179, EIF2B4, ARFGEF2, COX14, RNASET2, TAT, PRKAR1A, CISD2, TAP1, PNPO, BUB1B, NDUFA9, PC, PSMC3IP, RAG2, NMNAT1, CYP2R1, PLEKHG5, RAG1, BBS5, NME8, LRPPRC, PDHX, CAPN3, MARS2, SPG11, PLCB1, CPS1, SLC36A2, TREH, FANCC, SLC4A4, ARL13B, NOP10, SLC22A5, HYAL1, YARS2, NAT2, WNT4, FOXH1, TRIM37, DYSF, ESR1, SLC3A1, LMF1, CRYBB1, SMN1, ARSA, DCHS1, RFXANK, HPS1, ATP7B, SEC23A, ORC1, VIPAS39, LAMA3, AGA, RFX6, CD81, HYCC1, POU1F1, ASAH1, ABCA3, IRAK4, LINS1, CRBN, SC5D, HGD, DNAH11, BRIP1, ICOS, HSD3B7, SGCD, CYP2C19, SUCLA2, MTR, PHOX2A, IGFBP7, ATPAF2, TYMP, DOCK8, ESCO2, INPPL1, TMEM126A, ALDH3A2, LIPA, PCARE, BLVRA, ACP5, PROP1, COX4I2, CFH, KRT14, ALG11, COX15, MMP1, ADAMTSL2, PCYT1A, VPS13B, MERTK, PIEZO2, PRODH, IFT140, ANGPTL3, POLR3B, COX20, PCDH15, PNPLA6, ANO5, GLI3, FERMT1, TNNI3, AKR1C2, NDUFS2, C5, LHCGR, FGB, KIF1C, AKR1D1, RBBP8, AASS, RETREG1, CYB5A, CRX, BCKDHB, FOXE1, ELANE, VHL, INPP5E, CHST6, SDCCAG8, TMPRSS15, FANCD2, ERCC3, ECM1, CTNS, CYP17A1, IMPG2, PROKR2, CASQ2, ING1, CUBN, ITGB3, C1QA, BRAF, NDE1, DYM, CDK5RAP2, LIPH, FUCA1, ITGA2B, ATP6V0A4, PJVK, GCH1, H6PD, TDP1, EIF2B5, TUBA8, SLC25A20, TNFRSF13C, MMP2, ACY1, MYO7A, MSH6, DARS2, GIPC3, NPC2, ERCC2, STIM1, DIS3L2, XDH, AP3B1, EIF2B3, TBXAS1, CAVIN1, CABP4, NDUFB3, IFT80, GATA6, MYO1E, B9D2, CRADD, AK2, SLC7A9, ADAMTS2, ABCA4, BLM, CRLF1, SFTPB, CC2D2A, SIX6, OCA2, SYT14, FKTN, PIP5K1C, AP4E1, TERT, NPHP4, LPAR6, DPY19L2, DPYD, DNAJC19, TH, C7, NT5E, NKX2-5, PTEN, DSC2, HEXA, CA8, KRT85, FOLR1, SUCLG1, IGF1R, ABHD5, DSP, PEX1, NAGA, SLC37A4, AGXT, BLNK, SLC25A38, PHKG2, GDAP1, C1QB, WRN, USH2A, GALT, TULP1, ITGB2, CTSA, KCNJ13, ASS1, SLC45A2, SLC26A2, COLEC11, ANTXR2, NEFH, CFC1, ELOVL4, PEX5, RAB3GAP2, DCXR, PCCA, PAPSS2, TACSTD2, ATP6V0A2, CLN3, EFHC1, DHTKD1, SLC4A11, CBS, DYNC2H1, GNS, BOLA3, AIPL1, ITGB4, ACAN, COL6A1, MARVELD2, APTX, ALG3, MTMR2, CRYAB, NDUFAF1, FSHB, ASL, NODAL, DPAGT1, CCDC8, FECH, ISCU, GBA1, RDX, PSPH, WNT7A, ATXN2, TMC1, PIGV, CD151, POLH, BCS1L, KIF7, LIAS, DDC, ACAT1, CAT, TRH, AMT, CD3G, PTPRC, ALAD, B2M, PIGM, CPLANE1, C2, GDF5, CD79A, RPIA, BCAM, GLRA1, AQP7, NIPAL4, CRTAP, PAX3, PRKAG2, GLYCTK, TUSC3, MCPH1, AFG3L2, GNE, NDUFS6, SAR1B, CDAN1, GJB2, GP1BB, SKIC3, NCF4, COL4A3, HPS4, MEFV, CRYBB3, IFNGR1, CARD9, TAPBP, IGLL1, AGPAT2, RBM8A, PLG, SCARB2, LHX3, ANO6, COL4A4, P3H2, SPECC1L, POLR3A, RHAG, LIPN, RPSA, CFAP418, NPC1, SKIC2, KLHL3, TIA1, POLR1C, OAT, TMEM237, EYS, NUBPL, NBN, UBR1, AICDA, GYS1, KCNV2, WFS1, MMADHC, SPR, SCN5A, MOGS, NEU1, GLUL, C1QC, KERA, NHLRC1, BBS7, AMHR2, HADH, TUBGCP6, SDHAF1, MYO3A, TRPM6, GGCX, EGR2, MVK, GNRHR, BMPER, JAK3, TPP1, KCNE1, HOXA2, ABAT, COQ8A, MYO15A, ALG6, TRIM32, MGAT2, PIGL, IFNGR2, UROC1, NPHS1, NEK8, LDHA, UROS, HYDIN, IER3IP1, ACADM, PET100, NPHP3, TK2, DHFR, KAT6B, MED17, GNAT2, MMP20, DUOXA2, ALDOA, COL6A3, GRXCR1, NAGS, ALPL, LCT, ANO10, PRICKLE1, MTTP, CLCNKB, IRF4, TECR, MKS1, COG4, LTBP2, AARS2, PNPLA2, CILK1, HGF, PLA2G6, MLPH, EIF4A3, MTRFR, INSR, OTOA, SEMA4A, FIG4, STAR, ADK, LHX4, ACACA, NDUFAF5, IFT27, MPV17, TYRP1, COLQ, F13A1, FBXO7, TUBB2B, GHRHR, PDE6G, ABHD12, RSPO4, L2HGDH, ATP13A2, TGM1, CHRNA1, FAM20C, ASXL1, DNAI2, SNAP29, SCN9A, HPSE2, WDPCP, NR2E3, ZNF513, COX6B1, COL1A1, ZBTB24, ATM, SERPINH1, HADHB, EPX
Column: 13073_2015_171_MOESM4_ESM.xls-AdditionalFile4-genes

Genes (111): OPN1LW, TBX22, MAMLD1, ATRX, ABCD1, IDS, NEXMIF, RPGR, CASK, HUWE1, UPF3B, FRMD7, EDA, ARHGEF6, F9, PAK3, MTM1, FANCB, FGD1, SYN1, AVPR2, CACNA1F, IGBP1, RPS6KA3, NDP, FTSJ1, CFP, SH2D1A, ZIC3, ABCB7, IL2RG, BRWD3, SLC6A8, NR0B1, CUL4B, TRAPPC2, PRPS1, CD40LG, GK, F8, ZNF711, ARHGEF9, FHL1, MID1, DCX, IQSEC2, RBM10, HSD17B10, NLGN4X, SOX3, RAB40AL, OFD1, ZDHHC9, ATP7A, TSPAN7, GPC3, ATP6AP2, HCFC1, PGK1, L1CAM, KDM5C, FOXP3, ARSL, OCRL, NHS, OTC, MAGT1, PLP1, ALAS2, NYX, PDHA1, EMD, DKC1, PHKA2, GATA1, UBE2A, HPRT1, PIGA, ANOS1, PHF6, GLA, DMD, BTK, PHKA1, NLGN3, CLCN5, ACSL4, GRIA3, BCAP31, SERPINA7, POU3F4, IKBKG, GPR143, SMS, TIMM8A, TAF1, ARX, GJB1, MED12, IL1RAPL1, CYBB, FMR1, AR, NSDHL, AFF2, OPHN1, WAS, PQBP1, MBTPS2, AP1S2, OPN1MW
Column: 13073_2015_171_MOESM6_ESM.xls-Sheet1-Gene

Genes (125): ZNF81, NSDHL, DCX, ARX, ALAS2, PCDH19, BCOR, ATRX, PGK1, HUWE1, CACNA1F, GATA1, CASK, RAB40AL, AR, SERPINA7, IKBKG, ATP7A, CUL4B, TSPAN7, DMD, TBX22, IDS, RBM10, FLNA, HSD17B10, NAA10, F9, RPGR, SH2D1A, ARSL, OPN1LW, NLGN4X, NLGN3, NHS, NDP, ZDHHC9, SLC6A8, TIMM8A, CLCN5, ACSL4, MTM1, OFD1, GPR143, IL2RG, PHF6, CD40LG, PDHA1, CYBB, OTC, HCFC1, FOXP3, MAGT1, POLA1, ZIC3, FGD1, ZDHHC15, ANOS1, ABCD1, FTSJ1, GJB1, ARHGEF6, PIGA, RPS6KA3, TAF1, MECP2, IL1RAPL1, FRMD7, AVPR2, POU3F4, GPC4, ABCB7, F8, SMC1A, SYN1, PAK3, BRWD3, ATP6AP2, MED12, CFP, MID1, IGBP1, WAS, PLP1, UBE2A, UBA1, PQBP1, OCRL, TRAPPC2, STS, OPHN1, OPN1MW, GRIA3, PHKA2, FHL1, GPC3, NEXMIF, EDA, UPF3B, SMS, ARHGEF9, PHKA1, MBTPS2, AFF2, FMR1, BCAP31, NYX, SAT1, SOX3, HPRT1, GLA, IQSEC2, MAMLD1, NR0B1, PRPS1, AP1S2, L1CAM, XIAP, BTK, FANCB, ZNF711, DKC1, EMD, GK, KDM5C
Column: 13073_2015_171_MOESM7_ESM.xls-AdditionalFile7-genes

Paper: PMC4507324
